Paper: PMC6122392
Source: Rummagene, which extracts columns of genes from supplementary tables. Genes are given as human symbols even where the study used another organism, and not in the table's order.

Column: etm-16-03-1613.nxml--Gene_name
Caption: top 20 nodes with the highest degrees in the PPI networks are demonstrated in **Table III**  Top 20 genes with the highest connectivity degrees in the protein-protein interaction networkCD8APTPRCFN1CCL19CCL5CCL21CXCR4CXCL9ADCY7CXCR6CD2CXCL6ITKCD247PENKH2AFVPOSTNSERPING1KLRB1COL3A1
Genes (20): ADCY7 CCL19 CCL21 CCL5 CD2 CD247 CD8A COL3A1 CXCL6 CXCL9 CXCR4 CXCR6 FN1 H2AZ2 ITK KLRB1 PENK POSTN PTPRC SERPING1
